Paper: PMC11887653
Source: Rummagene, which extracts columns of genes from supplementary tables. Genes are given as human symbols even where the study used another organism, and not in the table's order.

Column: BNEO_NEO-2024-000199-mmc3.xlsx-Enriched_EMT_genes_in_MS-SYMBOL
Genes (200): ABI3BP, ACTA2, ADAM12, ANPEP, APLP1, AREG, BASP1, BDNF, BGN, BMP1, CADM1, CALD1, CALU, CAP2, CAPG, CCN1, CCN2, CD44, CD59, CDH11, CDH2, CDH6, COL11A1, COL12A1, COL16A1, COL1A1, COL1A2, COL3A1, COL4A1, COL4A2, COL5A1, COL5A2, COL5A3, COL6A2, COL6A3, COL7A1, COL8A2, COLGALT1, COMP, COPA, CRLF1, CTHRC1, CXCL1, CXCL12, CXCL6, CXCL8, DAB2, DCN, DKK1, DPYSL3, DST, ECM1, ECM2, EDIL3, EFEMP2, ELN, EMP3, ENO2, FAP, FAS, FBLN1, FBLN2, FBLN5, FBN1, FBN2, FERMT2, FGF2, FLNA, FMOD, FN1, FOXC2, FSTL1, FSTL3, FUCA1, FZD8, GADD45A, GADD45B, GAS1, GEM, GJA1, GLIPR1, GPC1, GPX7, GREM1, HTRA1, ID2, IGFBP2, IGFBP3, IGFBP4, IL15, IL32, IL6, INHBA, ITGA2, ITGA5, ITGAV, ITGB1, ITGB3, ITGB5, JUN, LAMA1, LAMA2, LAMA3, LAMC1, LAMC2, LGALS1, LOX, LOXL1, LOXL2, LRP1, LRRC15, LUM, MAGEE1, MATN2, MATN3, MCM7, MEST, MFAP5, MGP, MMP1, MMP14, MMP2, MMP3, MSX1, MXRA5, MYL9, MYLK, NID2, NNMT, NOTCH2, NT5E, NTM, OXTR, P3H1, PCOLCE, PCOLCE2, PDGFRB, PDLIM4, PFN2, PLAUR, PLOD1, PLOD2, PLOD3, PMEPA1, PMP22, POSTN, PPIB, PRRX1, PRSS2, PTHLH, PTX3, PVR, QSOX1, RGS4, RHOB, SAT1, SCG2, SDC1, SDC4, SERPINE1, SERPINE2, SERPINH1, SFRP1, SFRP4, SGCB, SGCD, SGCG, SLC6A8, SLIT2, SLIT3, SNAI2, SNTB1, SPARC, SPOCK1, SPP1, TAGLN, TFPI2, TGFB1, TGFBI, TGFBR3, TGM2, THBS1, THBS2, THY1, TIMP1, TIMP3, TNC, TNFAIP3, TNFRSF11B, TNFRSF12A, TPM1, TPM2, TPM4, VCAM1, VCAN, VEGFA, VEGFC, VIM, WIPF1, WNT5A
